Paper: PMC8796618
Gene lists read by software from the paper's tables and supplementary files (Rummagene). Names were converted to human gene symbols, whatever the organism studied; row order is not kept.

Column: etm-23-03-11127.nxml--Gene
Caption: associated with the occurrence of cancer, these genes have great research value in tumor (**Table III**)  Verification and function the expression levels of differentially expressed proteins after MAGEA6 overexpressionGDF15ATF3GADD45AMSMO1EDN2MAGEA6REG1ATM4SF20KCNJ16TFRCIGFBP1PAPPA2HALCHL1
Genes (14): ATF3, CHL1, EDN2, GADD45A, GDF15, HAL, IGFBP1, KCNJ16, MAGEA6, MSMO1, PAPPA2, REG1A, TFRC, TM4SF20
